Source: Rummagene, which extracts columns of genes from supplementary tables. Genes are given as human symbols even where the study used another organism, and not in the table's order.

Genes (12): ALPK3, APOB, DEPDC5, DSG2, GLA, LDLR, MYBPC3, PKP2, SCN5A, TNNT2, TTN, TTR
Column: nihms-2079015.nxml-TABLE_2-Gene

Genes (30): AKAP9, ALPK3, ANK2, APOB, CACNA1A, CACNA1C, CACNB2, CTNNA3, DEPDC5, DSP, EPHB4, FBN1, FLNC, HCN4, KCNH2, LAMA4, MYH11, MYH6, MYPN, PROS1, RYR2, SCN10A, SCN1A, SCN5A, SYNE1, SYNE2, TNNI3K, TRPM4, TTN, VCL
Column: NIHMS2079015-supplement-Supplement.docx-2-Gene

Paper: PMC12117619
